Paper: PMC6105652
Gene lists read by software from the paper's tables and supplementary files (Rummagene). Names were converted to human gene symbols, whatever the organism studied; row order is not kept.

Column: 41598_2018_Article_31103.nxml--Gene_ID
Caption: All 63 hub genes extracted from the seven profile intersections with an MCC score ≥**1**  Hub Genes identified during lingual carcinogenesisHGNC:4853HGNC:3373HGNC:9801HGNC:2362HGNC:11588HGNC:6767HGNC:11320HGNC:6770HGNC:11772HGNC:1833HGNC:1736HGNC:4764HGNC:11103HGNC:11916HGNC:8816HGNC:6840HGNC:8881HGNC:7794HGNC:1508HGNC:9035HGNC:10831HGNC:786HGNC:24080HGNC:9022HGNC:17847HGNC:1771HGNC:6342HGNC:6518HGNC:2661HGNC:1460HGNC:144HGNC:14063HGNC:6153HGNC:7978HGNC:6554HGNC:1583HGNC:7410HGNC15924HGNC:8882HGNC:3430HGNC:7106HGNC:17620HGNC:1527HGNC:1542HGNC:2584HGNC:4586HGNC:2681HGNC:1759HGNC:3508HGNC:2468HGNC:4787HGNC:17789HGNC:25941HGNC:9283HGNC:8729HGNC:11617HGNC:10483HGNC:7881HGNC:9449HGNC:9299HGNC:583HGNC:14064HGNC:12631
Genes (62): ABI1 ACTG1 APC APH1B ATF4 ATXN3 CAMK2A CASP7 CAV1 CBLB CCND2 CDC42 CDH2 CDK2 CEBPA CRK CYLD DAB1 DAXX ELOC EP300 ERBB2 EWSR1 GRIN2B H3-3A H4C3 HDAC2 HDAC4 HDAC6 ITGB1 KIT LBR LEPR LIN7C MAP2K1 MTA1 NDEL1 NFKB1 NOTCH1 NR3C1 PCNA PDPK1 PFN1 PFN2 PKNOX1 PLA2G4A PPP1CC PPP2CA PRNP RAC1 RYR1 SH3GL2 SMAD1 SMAD4 SMARCB1 SMC3 STK38 TBP TET2 TGFBR1 TNFRSF1A USP8
